Gene lists read by software from the paper's tables and supplementary files (Rummagene). Names were converted to human gene symbols, whatever the organism studied; row order is not kept.

Genes (10): ABCB1 ABCC2 AMACR COMT CYP2C19 GNE NAT2 PRB1 SLC22A1 UGT1A6
Column: pharmaceutics-14-02001.nxml--Genotype_or_Phenotype

Paper: PMC9610285
